Source: Rummagene, which extracts columns of genes from supplementary tables. Genes are given as human symbols even where the study used another organism, and not in the table's order.

Genes (584): RBBP6, NRDC, CBX8, RPRD2, SCAF1, PWP1, SCML2, CDK1, SSB, DPYSL2, MDC1, SPAG9, MRE11, MOB1A, TRAFD1, GRAMD2B, GIT1, SMC4, CEBPZ, TTF1, USP10, NUP153, SNX8, FOXK1, RECQL5, HPS5, DDX41, SRPK1, NOP56, MYO1E, PROSER2, DMXL1, TBX3, CDC42BPB, MAX, CHAF1A, BCL3, WASHC2C, NCOA7, PCYT1A, NAA30, RIPK1, SNIP1, DHX16, STT3B, PHF10, SP110, TCOF1, TRIM16, RNF113A, EIF3G, UBL7, RBM17, PDCL, IRS2, ARHGAP32, PARG, ADD3, BAZ1B, KLHDC4, MYPN, THRAP3, CDS2, PHF6, TBC1D2B, ZMYM3, CDC23, NOTCH2, GPATCH4, STRN, LIMA1, PKP2, C9orf78, PRPF3, THUMPD1, EIF4G1, ZFP91, JUND, DSG2, CCAR2, SPEN, NCOR1, NUFIP2, CLNS1A, WIZ, RANBP3, MINK1, NOC2L, HMGA1, SAP130, ZC3H8, RIPOR1, ABLIM1, MCM3AP, SRSF1, ESF1, PDHA1, PCF11, DNAJA2, OTUD5, SF3B1, NFIC, VIM, ERCC6, SPECC1, RETREG3, EHBP1, EED, RIN1, SUDS3, CDK2, ZC3H11B, MAP7D3, CANX, NFATC2IP, KCTD15, LIMCH1, RGPD3, YY1, USP20, HSF1, NCAPG, PTPN2, GYS1, KDM2B, MTCL1, POMGNT2, PABIR1, ATXN2L, MAPK14, ZZEF1, CNOT12, RETREG2, NCOR2, TPD52L2, U2AF2, PBK, PML, ABCC1, LARP7, UBN1, PHF8, YJU2, FXR2, SF1, ZFC3H1, CHAMP1, KIF21A, AFAP1, DKC1, KIF1C, GAPVD1, NOL12, PPP4R3A, MYO18A, UTP3, LMTK2, FXR1, RBM15, GPATCH8, MPHOSPH10, SPTBN1, SRRM2, PDAP1, RIOK1, SCAF11, NES, SNRNP200, KRT8, PHLDB2, ALKBH5, TBC1D9B, PDHA2, RIF1, FIP1L1, SCRIB, MYC, DBNL, EIF3B, KIAA0930, TOP2A, RPLP0, FNBP4, WRAP53, PPIG, MAK16, EP400, PCM1, UBE4B, POLR3E, HSP90AA1, RRP8, FOXC2, XRN2, BRPF3, CLK3, SYDE1, DNTTIP2, BCL9L, UNC93B1, ARHGAP35, SYNPO, LARP4B, PRPF38B, CAVIN3, BRCA1, FAM53C, ACIN1, RPLP2, THOC2, NAP1L1, NGDN, TBC1D4, MED24, MEAF6, PRMT3, PTGES3, TRA2A, ARFIP1, RRP1B, EML4, DYNC1LI2, CHAF1B, QSOX2, SLC38A1, RGPD1, SAFB, RCOR3, FBLN2, MAP7D1, RANBP1, RAD9A, AATF, SEC62, FBXL22, ZC3H11A, JUNB, JADE1, RALY, SRSF10, HNRNPD, SRRM1, PPP1R2B, CDK12, CD2BP2, TRIM24, RNF4, PRRC2B, KMT2A, ZBTB21, RRN3, POLR2A, PPP1R13L, ABCF1, GIT2, HDAC2, DNMT1, NIPBL, BCLAF1, CBX1, RIC1, USP9X, HDGF, TP53BP1, RABL6, CARHSP1, MED1, MDN1, CTPS1, SRRT, DTL, DHX57, HNRNPC, PRKAR2A, C2CD5, SFSWAP, SON, CCDC6, TRPS1, MOB1B, UBXN7, LIN37, SAP30BP, RFTN1, WNK1, USO1, CDK13, USP15, HDGFL2, SAP30, EPRS1, PABIR2, ARK2N, MKI67, FTSJ3, PRPF38A, EAPP, QSER1, SLC7A6OS, RGPD4, GTF3C1, UBAP2L, PI4K2A, GNL1, RABEP1, BOD1L1, GRAMD1B, ST13, TJP1, SENP3, KDM4A, PPP1R7, LUC7L3, IPO5, RIOK2, RSF1, G3BP2, SAFB2, GINS4, PACS1, STAT5B, SMARCAD1, MED14, PSD3, CCDC86, NMD3, SQSTM1, DDX42, EIF5B, SIPA1, NKAP, SYNM, UTP18, EEF1D, PSIP1, WDR75, ARRB1, PCBP1, POC5, NDRG1, DDX54, LIG1, ATRX, SLC19A1, UNG, DDX23, MFAP1, PHF2, MORC2, PTCD3, BZW1, PRRC2C, CAMSAP2, SETD2, MBD2, STK10, TXLNG, MAP1S, NBAS, ZC3H4, NASP, PALLD, RERE, DIDO1, PGRMC2, TMPO, DHX9, MADD, ZC3H18, TCF4, ERBIN, DDX21, CCDC43, RGPD8, SPINDOC, RTN4, SVIL, GBF1, DAXX, ZRANB2, KDM3A, PDS5B, HDAC1, SSRP1, CCDC9, ERF, CTR9, PHIP, AKAP13, NOL8, GTPBP1, GATAD2A, SIN3A, CHRAC1, KDM1A, PAXBP1, GATAD2B, PRKAR1B, BRD2, PPFIA1, MCM2, KIDINS220, ANLN, POLR1A, IWS1, ANAPC4, ZMYND8, MYCBP2, NUCLEOLIN, BYSL, DNAJC1, RANBP10, GORASP2, RPS6, PSMA3, EIF5, CHERP, MEF2D, LARP1, YBX1, MAPT, AFF1, BLOC1S3, NFIA, DYNC1LI1, DEK, RPLP1, CHD3, OSBP, FKBP15, HERC1, PHLDB1, TRA2B, SRSF6, PALM2AKAP2, FNIP1, PRCC, PPP1R2, PPHLN1, RGPD2, RRP12, ARID2, DDX55, PRRC2A, WASHC2A, CLSPN, ZC3H13, ADRM1, PDCD5, BAG3, HAUS7, GPN1, EIF3CL, GTF2F2, TOP2B, ARHGEF11, TUBA1C, RIC8A, TOR1AIP1, SMIM13, MIDEAS, ATF2, AKAP8, PLEC, RANBP2, THOC5, TRIM33, HTATSF1, BUD13, VCPIP1, UBE2O, DDX20, AHNAK, CCDC25, OSTF1, RAP1GAP2, KDM2A, ACACA, AHCTF1, HSP90AB1, MATR3, DHX34, CAVIN1, MISP, RBM33, XPC, SF3A1, SNAPC5, EIF3C, CUX1, LEO1, SRSF11, ERCC5, SRSF9, RAB11FIP1, TLE3, SF3B2, HIRIP3, ZC3HAV1, ESYT2, TFG, SLC20A1, ARID4B, RPTOR, RBM10, TSLIG2, SACK1D, ACBD5, PXN, NCOA5, ZBTB33, UHRF1, ZFP36L2, ARHGAP5, CTU2, RPL22L1, LMNB2, IRF2BPL, SRPK2, GRWD1, CAAP1, PNKP, SEC16A, SLC39A7, CARMIL1, ARHGEF10, EEF2K, TTC28, NOB1, SYNE3, MMACHC, CTTNBP2NL, SURF2, BAP1, CEBPB, PKD2, CDK3, CASP7, SETD1B, UTP14A, BUB1, ANP32B, MCM3, STAG1, BOP1, DOT1L, GSE1, TWF1, TCEAL3, MAST2, EXOSC9, SART1, SUPT6H, TRIM28, UBR4, EIF4B, EEF1B2, LYAR, IRF2BP2, LMNA, CAST, RAD18, CAP2, SAAL1, ANKRD17, PRPF40A, CBX3, POLR1F, BCL7B, MYO9B, AP3B1, SGTA, TRIP12, INCENP, NSUN2, NUCKS1, JMJD1C, SLF2, MYBBP1A, NOP58, DSP, DDX24, PRP4K, EPB41L1
Column: 18_2023_5086_MOESM4_ESM.xlsx-Sheet0-Unnamed_34

Genes (498): ARHGAP35, MED1, CIC, PTGES3, VPS50, RNF169, PRPF31, BMP2K, EVI5, SAP130, NUP155, CBX3, HEXIM1, NOP56, THOC5, RAD51AP1, WASHC2C, CHAMP1, CLK3, EGFR, TP53BP1, SMAD5, MAP3K20, EIF3K, EIF3C, NCOA5, MOCOS, HDGFL2, BCLAF1, RCC2, UBR4, HIRIP3, MCM2, MICAL1, SUPT5H, STRAP, RFC1, CWC15, C9orf78, CCAR2, UFD1, PRMT3, PHF3, NUCKS1, G3BP2, IRF2BP2, SKP2, NGDN, CRTC3, NCKAP5L, DDX21, RPLP1, NUFIP1, MAP7D1, ATF2, CDCA7L, SRRM1, ANAPC1, TGS1, MICALL1, CBX4, SNX1, ZHX1, SIRAL1, ABCC4, RBM5, ZC3H7B, CRTC1, FKBP15, HNRNPK, WBP11, NPM1, INPPL1, PDAP1, GBF1, UHRF1, OSBP, NOTCH2, TOP2B, SLC4A1AP, CAV2, KIF1B, GIGYF2, HMGA1, MYBBP1A, PSIP1, RSF1, CHERP, CTPS1, PPFIBP1, JUNB, GOLGA4, PTPN12, TMEM87A, GAPVD1, RAD21, HELZ, LEMD2, GATAD2A, EIF5, SPINDOC, ACIN1, TAF15, GTPBP4, SEPTIN9, ARID4B, FAM117B, KDM1A, LPIN2, FNIP1, FTSJ3, BRCA1, MFAP1, SF3B2, NOL12, ERCC6, SART1, SRSF10, FAM174C, CRTC2, IGF2R, PHLDB2, ZNF217, RC3H2, NSRP1, XRN2, ANAPC4, ATN1, RBM19, EIF3B, ATRX, DHX57, NCAPG, RPS6, TRA2B, ZBTB33, SMARCA4, TRERF1, SAFB, SAAL1, SMARCA5, NPM3, YAP1, BOD1L1, GRAMD2B, MPHOSPH10, SAFB2, SON, WDR75, ACACA, PDIA6, CHD4, FARP2, MAPT, NUCLEOLIN, PSEN1, PDHA1, CHD1, RANBP2, INO80B, PSME3, BRF2, UNC13D, TICRR, SRPRA, DIDO1, SNAPC4, SPEN, CTBP2, C2CD5, LEMD3, BAZ1B, REEP4, LARP4B, EFTUD2, ST13, DDX42, BRPF3, ROCK2, ASF1B, ANKHD1, TSLIG2, ATG9A, NOC2L, RETREG3, TRIM33, UBE2O, AATF, TRIM24, METAP2, WDR20, ERBIN, CEP170, BZW1, PPP2R5D, LIG1, NHERF1, GRWD1, PCM1, SRPK1, RNF113A, RIOK2, ABCC1, NOL8, EIF3CL, DLG5, DHX16, RPS6KA5, SMARCC2, NCBP3, TOR1AIP1, CHD9, PCYT1A, PRICKLE3, SPICE1, DST, EME1, SYNE3, HUWE1, PRP4K, TNIP1, ERCC5, PLEC, PBRM1, RPLP2, LEO1, STRN3, GPRC5A, HP1BP3, SLC38A2, CCDC86, TRIM28, UTP3, SYNPO, RGPD1, SYDE1, WAPL, MAGED2, ZC3H13, ESF1, LMNA, NHS, ABL2, BRD3, GIT2, GPATCH8, RNF139, USP15, HDAC2, ZMYM4, STRN, INF2, SPTY2D1, SAP30, PCBP2, RAD54L2, GTF3C4, LRRFIP1, SETD1A, RBM10, TOP2A, THUMPD1, RGPD2, RETREG2, AKT1S1, RAD9A, EDC4, KIF1C, PAXBP1, MIS18BP1, SRRM2, MTCL1, MLLT3, ALKBH5, PDHA2, PPP1R2B, PARN, MCL1, SMARCAD1, SLC38A1, PRR12, RSRC2, DKC1, RFLNB, RGPD3, DDX41, SURF2, SHROOM1, LARP1, PDS5B, ZBTB1, FOXK1, CAVIN3, XPC, PDE4B, TJP2, GCFC2, RRP1B, LIMA1, TSC22D1, MTBP, ZC3H4, PHF10, UTP18, TCOF1, DNAJC2, UTP14A, MAP4, DTD1, ZNF318, AAGAB, WDR47, PHAX, SLC4A2, PDLIM2, ZNF687, FERMT2, FUNDC1, EAPP, MCM3, PHLDB1, SQSTM1, LMBRD1, NOP14, QSER1, STAG1, NEDD4L, RBM6, LMNB1, NOM1, RAP1GAP2, PRKAR2A, PDCL, NDRG1, BZW2, CAVIN1, KIAA1671, EHBP1, ERCC6L, DUSP6, WDR62, DUSP7, SH3BP5, CLSPN, MIDEAS, YBX1, SRSF11, KMT2A, PDE4D, ATAD2, KNL1, MDC1, PCBP1, MRE11, PLEKHG3, BASP1, EMD, TFG, NIBAN2, MAP2K1, TBC1D4, GIT1, KIDINS220, TFPT, MORC2, WRNIP1, AKAP8, PHRF1, DAXX, PWP1, MITF, MAK16, CTR9, VIM, ZC3HC1, NUFIP2, IRF2BPL, SLC7A6OS, RRP8, SH3RF1, GINS4, POLR3E, PALM2AKAP2, EEF1AKMT1, ZCRB1, OSTF1, RIC8A, ROCK1, DDX54, CLK4, TRIP12, RPLP0, HNRNPUL1, RANBP3, AHNAK2, RGPD8, WASHC2A, BOP1, NES, VEZT, EIF3D, SCAF4, PRPF40A, DDX46, ZMYM3, HOMER3, CARMIL1, GTPBP1, WAC, GNL2, CCNL1, NAA15, RPRD1B, ZNF609, CLN3, FAM234B, UBXN7, GPHN, PUM1, PIP4K2B, USP10, RGPD4, CPSF2, BEGAIN, TRA2A, TCF3, HPS5, EXOSC9, TNS3, SACK1D, SSRP1, CLASRP, STIM1, FNBP1, SVIL, SAP30BP, HDAC1, PPP1R2, TMPO, PPAN, ESYT2, BAG3, DDX20, SLC39A3, RRN3, NCAPD3, DCAF6, KAT7, INCENP, PPP1R11, GPATCH4, USP20, MAP2K2, EIF4EBP1, ANLN, DSP, KRT18, PPP1R7, SMIM13, PRRC2A, DUSP9, EIF5B, CNOT12, ACBD5, DNAJC1, WDHD1, SP100, SSX2IP, PPP1R10, STXBP5, NFATC2IP, ZC3H18, MED14, MDN1, GTF2I, PPP1R13L, HTATSF1, RAI14, CWC22, USP16, DENND4C, IWS1, SRSF7, HNRNPC, BAZ1A, PALLD, PRPF38A, EEF1B2, SLBP, TTF1, RIOK1, SCAF1, NMD3, DOCK7, ABCF1, WNK1, CLASP1, ADD3
Column: 18_2023_5086_MOESM4_ESM.xlsx-Sheet1-Unnamed_34

Genes (184): BAG3, QSER1, SURF2, SRRM2, HDAC2, PRRC2A, KIDINS220, NUFIP2, IRF2BP2, PHF10, WDR75, DDX42, UBXN7, PSIP1, BOP1, ZC3H13, NOTCH2, SRSF11, TOR1AIP1, SRRM1, HDAC1, SYNE3, TTF1, SART1, XRN2, TCOF1, HIRIP3, SAAL1, ACBD5, PRKAR2A, BCLAF1, USP20, SRSF10, PWP1, EIF3CL, NOC2L, THOC5, BAZ1B, ERCC5, PDHA2, ABCF1, SON, TRIM24, PDCL, FTSJ3, PLEC, SMARCAD1, EIF5B, BRCA1, FOXK1, PRP4K, DDX41, CTPS1, PCM1, MED1, PPP1R2, PCYT1A, WNK1, RBM10, RPLP1, RNF113A, ESF1, GATAD2A, HNRNPC, CHAMP1, AKAP8, PDHA1, DDX54, HMGA1, CNOT12, SPINDOC, ERCC6, NOL12, OSBP, NUCKS1, CCDC86, DKC1, SMIM13, CAVIN3, KIF1C, IWS1, RPLP2, RETREG2, EHBP1, ZC3H18, KDM1A, NOP56, CTR9, RETREG3, EIF3C, TRIM33, MAP7D1, NGDN, POLR3E, RAD9A, MDC1, RPLP0, GRWD1, RPS6, SRPK1, GIT1, TMPO, MIDEAS, EIF5, YBX1, DDX20, LARP4B, NUCLEOLIN, PAXBP1, MRE11, NMD3, PRPF40A, CHERP, C2CD5, G3BP2, PTGES3, AATF, THUMPD1, PALLD, ERBIN, TRIM28, EAPP, PRPF38A, ANAPC4, UHRF1, PRMT3, SLC7A6OS, GTPBP1, EXOSC9, SACK1D, CLK3, MFAP1, SYDE1, TP53BP1, DDX21, ANLN, STAG1, CAVIN1, ZC3H4, SAP30, SYNPO, ARHGAP35, RIOK2, LARP1, HDGFL2, ZBTB33, TOP2A, CCAR2, MPHOSPH10, PPP1R2B, C9orf78, GINS4, ACACA, BOD1L1, MAPT, ARID4B, STRN, ATRX, NCAPG, TOP2B, ADD3, ZMYM3, MCM3, RIOK1, ALKBH5, RRN3, UTP18, GIT2, ABCC1, UTP3, SCAF1, NOL8, PDAP1, MTCL1, DNAJC1, NFATC2IP, BZW1, PHLDB1, EEF1B2, RRP1B, USP10, RRP8, UTP14A, BRPF3
Column: 18_2023_5086_MOESM4_ESM.xlsx-Sheet2-Unnamed_34

Genes (87): GTF2I, BRD9, EIF4EBP1, ULK1, SRF, DSCAM, DENND4A, MRTFB, TLK1, TMX1, ZC3H18, PKN2, GOLIM4, MED9, UTP14A, PHACTR4, EHBP1, CTBP2, KMT2D, ARHGAP29, SQSTM1, LRBA, CD2AP, ATF1, WRAP53, LMNA, MYCBP2, PRKDC, HELZ, HNRNPC, ERF, GYS1, SRSF3, ZNF217, THUMPD1, AHNAK, TSHZ2, CCDC86, RAPH1, TCEAL3, INF2, MAF1, SFSWAP, HOMER3, IFI16, C12orf43, LIMA1, PHLDB2, AHNAK2, NIBAN2, CDK13, POGZ, GATAD1, EP300, FAM117B, KAT7, ARID2, TRAPPC10, TFAP2C, CDC23, TTC33, WNK1, RANBP2, RANGAP1, BRD3, RCOR1, TTC4, CHD9, ALKBH5, RREB1, PAK2, ANAPC1, TBX21, AKT2, ABTB3, STIM1, PTPN11, TRIM28, KNL1, SH3BP5, TNS1, SP100, AFAP1, MCRIP2, NCAPD3, ATXN2, ABI2
Column: 18_2023_5086_MOESM4_ESM.xlsx-Sheet3-Unnamed_21

Genes (27): GPI, S100P, RACK1, TMED5, FAR1, PABPN1, UQCR10, VIM, NCDN, PC, BMS1, DYNC1LI2, APEX1, OGDH, COPS6, NR3C1, UQCRC2, AK4, ZW10, DBN1, COPB2, UBR2, MARCKSL1, GPN3, ZC3H8, BOD1L1, ADD1
Column: 18_2023_5086_MOESM5_ESM.xlsx-Proteomics_significant-Unnamed_21

Genes (29): HSPA1B, TMED5, BOD1L1, ZC3H8, ADD1, BMS1, ZW10, UQCRC2, COPS6, GPN3, PABPN1, UBR2, DYNC1LI2, RACK1, COPB2, NCDN, PDXDC1, S100P, APEX1, DBN1, PC, GPI, FAR1, AK4, UQCR10, OGDH, NR3C1, VIM, MARCKSL1
Column: 18_2023_5086_MOESM5_ESM.xlsx-Proteomics_significant-Unnamed_22

Genes (37): PRPF40A, XRN2, NOP56, HDAC1, NUFIP2, GRWD1, PDAP1, BAZ1B, PALLD, UTP18, PRRC2A, POLR3E, ACBD5, FTSJ3, PLEC, NUCLEOLIN, DKC1, HMGA1, LARP1, SCAF1, EIF5, SRSF10, PTGES3, DDX20, MRE11, ABCF1, G3BP2, ZMYM3, AKAP8, BCLAF1, HNRNPC, DDX21, MFAP1, GATAD2A, ZC3H13, BOD1L1, YBX1
Column: 18_2023_5086_MOESM6_ESM.xlsx-Sheet1-Unnamed_34

Genes (158): AKT2, UBXN1, PDIA6, MADD, ZMYND8, PAK2, PPFIBP1, MAP2K2, CDC42BPB, CHEK1, POLR2A, ROCK1, STT3B, CRTC2, PHAX, GYS1, PPIP5K2, TXN, AKAP8, PDCL, RANBP2, PIP4K2B, RPS6, STK4, SPTBN1, EEF2K, PKN2, KDM4A, PACS1, IRS2, PRKAR2A, PPP1R2, PPP2R5D, INPPL1, PTPN11, ACACA, MAP3K20, SSRP1, CALM3, TKT, AKT1S1, H2AX, RPTOR, ACACB, EGFR, CDC23, TAOK3, BRCA1, ASMTL, RIOK2, NUCKS1, EIF4EBP1, NPM1, PDE4B, MAPK7, STK10, IGF2R, PPP1R7, MINK1, MAST2, SPAG9, MEPCE, PPP1R12A, LMTK2, PPP1R2B, PCYT1A, ARAF, SKP2, SLK, PTPN12, H2BC13, CLK4, ARRB1, MOB1B, AKAP1, ROCK2, KTN1, EP300, PXN, CHAMP1, H2BC12L, EAPP, KIDINS220, STAT5B, H2BC5, CDK13, H2BC1, PSMA3, ACTB, WNK1, BUB1, H2BC14, RAD9A, PTPN2, PLCL2, PGAM5, STAT5A, H2BC12, ANAPC4, SRPK1, STRAP, BAZ1B, LIN37, PDAP1, PRP4K, PRKAR1B, PPFIA1, NUP153, PDE4D, RIOK1, PSMB7, NIFK, BEGAIN, AKAP13, NOC2L, ACTG1, CLK3, SUPT5H, ABL2, MYC, RIPK1, AKT1, MDC1, TP53BP1, MPHOSPH10, ULK1, H2BC21, MOB1A, CTPS1, PTPN23, MAPK14, SOS1, MRE11, H2BC17, ATF1, RPS6KA5, SLC20A1, SRPK2, FASN, H2BC26, TAF15, H2BC3, CDK12, PALM2AKAP2, PPP4R3A, LPIN2, SMARCA5, STAT1, H2BC15, PBK, GAPDH, PPFIA4, H2BC11, SMG1, H2BC9, MAP2K1, ARHGAP35, ANAPC1
Column: 18_2023_5086_MOESM6_ESM.xlsx-Sheet2-Unnamed_34

Genes (62): AKAP8, MAP3K20, STK10, MAP2K2, AKT1, RIOK1, STK4, TAOK3, CLK4, ARAF, PRKD3, SPAG9, BUB1, ZMYND8, MAST2, SRPK2, RPS6KA5, PRKAR2A, PPIP5K2, PKN2, MAP3K2, PALM2AKAP2, MAPK7, KIDINS220, PRP4K, RIPK1, CLK3, EEF2K, VRK3, WNK1, ROCK1, NUCKS1, TLK1, CHEK1, ABL2, MOB1B, LMTK2, CDK13, MINK1, BAZ1B, SMG1, SRPK1, AKT2, AKAP13, MAPK14, SLK, AKAP1, PBK, ULK1, STRAP, RIOK2, SKP2, PAK2, CDK12, BMP2K, CDK2, CDC42BPB, PRKAR1B, BEGAIN, ROCK2, PIP4K2B, MADD
Column: 18_2023_5086_MOESM6_ESM.xlsx-Sheet3-Unnamed_34

Genes (585): DUSP6, MCM2, NHERF1, HMGA1, MTUS1, EIF5, ZHX1, XPC, RIF1, ROCK1, HP1BP3, WDR44, NUP155, EMD, NCAPD3, OSBP, NCKAP5L, TRIM28, BRD3, TFG, PHAX, SUPT6H, SKP2, ANKRD12, QSER1, CHERP, CBX3, PIP4K2B, ICE1, UBXN7, GAGE12I, NOP56, MCL1, EP400, RANBP2, LIMA1, LIG1, DMXL1, BCL9L, BZW1, SRSF10, NUCLEOLIN, UTP18, GINS4, DDX42, SPAG9, TNIP1, YWHAQ, EP300, EML4, DDX54, FOXK1, NES, TFAP2C, PALLD, SPATS2L, RSL1D1, HDAC1, SLC7A6OS, APC, HNRNPC, BOD1L1, SRGAP1, SAAL1, ABCC1, DDX46, PDHA1, SETD1A, CYBRD1, STAT1, MAP2K1, YJU2, RPLP0, PCF11, PCBP2, MRE11, SNX8, GIT2, KDM1A, NFATC2IP, ZC3H13, RRP8, FOXK2, STX4, DDX41, SAP30BP, METAP2, NPM3, DDX24, ATG9A, PPP1R14B, NGDN, GAGE2E, CLASRP, ZCRB1, MAF1, RSRC2, ZFP36L2, HIRIP3, UBL7, GIGYF2, TICRR, EIF3B, PWP1, ARHGAP35, PAXBP1, EIF3D, SLC38A1, RGPD8, FKBP15, SCAF4, STXBP5, SART1, RAI14, PNN, ESYT2, BAG3, LRRFIP1, CCDC6, RAPH1, GAGE1, KHDC4, AGFG1, MCM4, PHF10, RPAP3, SYDE1, BOP1, ARHGAP21, SCAF1, MAP2K2, DGCR8, CCDC25, PRR12, UTP3, BAZ1B, MEA1, UBE4B, RFLNB, ERBIN, THOC1, PPP1R2, CDCA3, SNX1, SUPT5H, CPSF2, RPLP1, ERCC5, TBC1D22A, CAAP1, ZC3HAV1, LMBRD1, GPAT3, THADA, USP10, WAC, STAG1, ZC3HC1, ZNF687, MAP3K20, TIAM2, HIVEP1, TRIP12, BAP1, NUCKS1, RUSC2, FERMT2, HELZ, SMARCA5, SLC4A2, BRPF3, INPPL1, NDRG1, CAVIN3, VPS13D, RAF1, HNRNPU, NSRP1, NOC2L, MYBBP1A, DBN1, CNOT12, UBXN1, ATXN2, MIA2, UNC13D, FOSL2, ESF1, GIT1, HSP90AA1, PCYT1A, CLN3, ANLN, SMC4, EIF3K, GCFC2, MTRR, NOTCH2, RNF113A, MAPK7, DYNC1LI2, ARAF, SYNPO, TPD52, STRAP, PURB, RPLP2, UTP14A, UBAP2L, PSIP1, PHACTR4, PCBP1, HDAC2, CHEK1, WNK1, NCAPG, ERCC6L, EGFR, MORC2, HTATSF1, CENPC, SRPRA, PBRM1, DSP, SPICE1, DKC1, SYAP1, RBM17, NRDC, HNRNPD, DUSP9, YBX1, MRTFB, METTL3, PPAN, SLC38A2, BRCA1, XRN2, RBM6, NUFIP2, PPP1R2B, PLEKHG3, POTEE, PDHA2, SAFB, INO80B, EIF5B, GCC2, REPS1, MEPCE, ILKAP, PRKAR2A, PATJ, CCAR2, KDM5A, SMARCAD1, FAM174C, WDR62, HDGFL2, CDC42EP4, VPS4A, RANBP10, NAP1L1, BEGAIN, NOL8, KRT10, RETREG2, PGRMC2, PALM3, YAP1, RC3H2, SMIM13, RETREG3, C1orf226, KIF13A, TAF15, WASHC2A, TRIM16, SACK1D, LEO1, C9orf78, CBX4, PUM1, RCC2, TJP2, DLG5, DAXX, FAM76B, ATRX, SPEM1, MON1B, BCL2L13, MPRIP, RP1L1, SEPTIN9, SLC16A1, PTPN12, PHRF1, PRP4K, SLC4A1AP, ERCC6, KIDINS220, NIBAN2, SLC23A2, TPT1, ACTG1, NMD3, FTSJ3, OSTF1, SH3BP5, PRRC2C, MED1, ARHGDIA, RIOK2, CDK13, SMARCA4, GPRC5A, TOP2A, MITF, FARP2, WDR47, WAPL, ASF1B, PKN2, PPFIBP1, MYPN, FAM234B, AKAP8, PHLDB2, GTPBP4, AKAP13, CRTC3, NPM1, ZNF318, RHBDF2, BICD2, RAD54L2, PPP1R13L, PSMB7, INF2, CIC, SMCR8, TP53BP1, NDC1, TRIM24, KRT8, PRPF40A, FUNDC1, MLLT3, IGF2R, EAPP, SON, UHRF1, IRF2BP2, RNASEH1, GATAD2A, RC3H1, MISP, NUP153, ZMYM4, RBM10, ZMYM3, NDRG3, CDK12, CHAMP1, TRAF7, SCAF11, SURF2, BRD4, ARID4B, GRK6, KRT18, RBM5, RPS6KA5, SRPK2, CENPV, ZMYND8, CD44, PROSER2, GTF2I, ZC3H4, MED14, ASAP1, LARP4B, PLCD3, FXR2, RGPD3, NAA15, PDAP1, SIX5, WDHD1, AHNAK, RPRD1B, PEAK1, MICAL1, GYS1, GBF1, PRPF3, MTMR4, KNL1, DHX57, MAX, DNAJC2, TFPT, ABCF1, PARG, CCDC86, AKT1S1, SPTY2D1, IWS1, GAPVD1, FNIP1, KIF1B, DUSP7, TPD52L2, GPATCH4, MPHOSPH10, ACTB, SRPK1, TCOF1, CYLD, WIPF2, RRP1B, CDC42EP3, PRPF38A, KMT2A, CEP170, SH3RF1, RSF1, ZFC3H1, AATF, SNAPC4, NSD2, WBP11, CLK3, MAPT, DTD1, POLR3E, SRRM2, TOP2B, PGAM5, ARHGAP32, TRIM33, ZNF609, TRA2A, WDR75, BZW2, ZBTB21, ITPKB, TLE3, NECTIN2, G3BP2, PTGES3, ABL2, BCLAF1, SHROOM1, SYNE3, MDC1, AKAP10, ZNF106, FXR1, PDS5A, GAGE4, MIDEAS, TSHZ2, CHD9, CAVIN1, MAP7D3, VIM, PSME3, LMNB1, CTTNBP2NL, FAM114A2, CAST, ACBD5, ALKBH5, MKI67, VIRMA, HERC2, NCBP3, EFTUD2, MNX1, EXOSC9, GTF2A1, SIRAL1, TRA2B, CHAF1B, SSX2IP, ANAPC4, HNRNPK, STRN3, ADD3, FAM117B, RIOK1, RAD9A, DENND4C, SUN2, XPO1, TNS3, PHLDB1, DDX20, HUWE1, MIPOL1, NOM1, CLSPN, VDAC2, RAD23A, LARP1, ZC3H7B, MIS18BP1, GTPBP1, PPP1R10, SACS, RNF169, TMEM87A, ZC3H18, ANKHD1, ATF2, CTPS1, C2CD5, PALM2AKAP2, ZNF281, RANBP3, KDM2A, EEF2K, SUB1, CEP97, ATN1, ACACA, PCM1, SAFB2, EDC4, OSBPL8, PLEC, ARHGEF18, RGPD4, MCM3, CWC15, BLTP3A, SP3, GRK5, CHD4, SAP30, EEF1AKMT1, RIC8A, PARN, FNBP1, SPEN, MICALL1, TTK, DIDO1, EIF4EBP1, MFAP1, ZBTB33, MLLT1, PDIA6, RAD21, CTBP2, STRN, BCAR1, MAP4, RREB1, EEF1B2, LMO7, BUD13, PRRC2A, HNRNPUL1, CCNL1, POU2F1, YY1, CRTC1, KRI1, BAZ1A, RRN3, TBC1D23, ILF3, ROCK2, PRICKLE3, TOR1AIP1, THUMPD1, DDX21, STRN4, MINK1, LEMD3, TBC1D4
Column: 18_2023_5086_MOESM7_ESM.xlsx-Sheet2-Unnamed_1

Genes (550): DDX42, NHERF1, BAP1, SIRAL1, DBN1, ILF3, STAT1, CAAP1, SRPRA, GCFC2, PROSER2, RRP8, MKI67, EMD, LIG1, SACS, CLK3, TRA2B, PHACTR4, LARP4B, PDHA1, MEPCE, EIF4EBP1, XRN2, SCAF11, TOP2A, RANBP3, RPS6KA5, RBM6, WDR47, PLEC, KRT10, CDCA3, MPRIP, BICD2, GAGE12B, ARID4B, STRN4, GPRC5A, RIF1, AKAP8, DHX57, ARAF, THADA, STXBP5, PCM1, ZNF318, ESYT2, YY1, RHBDF2, ALKBH5, ZC3HAV1, RGPD4, MLLT3, RPLP2, SEPTIN9, NIBAN2, SRSF10, MYPN, MINK1, SMARCA5, METTL3, CBX4, CENPV, PSIP1, SPTY2D1, THUMPD1, PATJ, DTD1, GPAT3, GAPVD1, PRP4K, UTP18, NOL8, PNN, PALLD, QSER1, MPHOSPH10, SYNPO, TRIM28, CPSF2, TRIM16, MYBBP1A, PRICKLE3, AHNAK, MAP2K1, IWS1, FTSJ3, KDM2A, KIF1B, SON, INPPL1, CHAMP1, FUNDC1, ZBTB33, NFATC2IP, PRRC2C, HNRNPC, MNX1, ZHX1, KRI1, RC3H2, BRPF3, SUPT6H, PDAP1, POTEE, PRPF3, FOXK1, EIF5B, HP1BP3, NECTIN2, RP1L1, UBXN7, MAP2K2, RSRC2, RANBP2, SP3, BZW2, EP400, ANKHD1, SH3RF1, SART1, DDX21, NMD3, CYBRD1, NGDN, ERCC6L, NAA15, PHLDB1, EEF1AKMT1, DUSP9, OSTF1, BRD3, VPS4A, SCAF4, NES, SSX2IP, ANKRD12, MIDEAS, RBM10, WDHD1, CDC42EP4, TIAM2, NSRP1, SLC4A2, DIDO1, ATRX, SLC23A2, LRRFIP1, CHAF1B, SNX8, CTPS1, SPAG9, RAI14, STRN, MCM4, HNRNPU, MED1, C9orf78, ZMYM4, MICAL1, CRTC3, CIC, VIM, MED14, BZW1, ZMYND8, PDIA6, RNASEH1, MEA1, EGFR, SACK1D, SRPK2, XPC, RGPD3, SLC7A6OS, TMEM87A, CAST, HNRNPD, MON1B, ARHGAP35, MCM2, RBM17, NUCKS1, RPLP0, C2CD5, SUB1, CAVIN3, EXOSC9, RAD21, HNRNPK, CHERP, TSHZ2, HNRNPUL1, CD44, TTK, SAP30, LMBRD1, HTATSF1, PPFIBP1, TOP2B, CHD4, FAM174C, TBC1D4, UHRF1, ATF2, IGF2R, GIGYF2, CDK13, GRK6, RSF1, TRAF7, STRN3, SIX5, SH3BP5, BRD4, GINS4, DMXL1, MAX, HELZ, YJU2, REPS1, SLC38A2, WIPF2, MTUS1, TOR1AIP1, SHROOM1, MCM3, KDM1A, SAFB2, BOD1L1, WDR44, DGCR8, BAG3, CLSPN, ZMYM3, MISP, UBE4B, LEO1, ZC3H7B, PDHA2, CHD9, PRPF40A, ASAP1, TICRR, EIF3D, KNL1, MICALL1, GIT2, KHDC4, VIRMA, MCL1, SNX1, PSME3, AKT1S1, NOM1, CCDC86, SMIM13, USP10, TRA2A, TRIP12, RFLNB, UBAP2L, DYNC1LI2, FAM76B, RBM5, RPLP1, FAM114A2, PBRM1, NDRG1, GTF2I, SYNE3, ILKAP, CYLD, GRK5, PDS5A, CLN3, NUCLEOLIN, ZC3H13, INF2, ACBD5, CENPC, FXR2, LMNB1, SRGAP1, MIS18BP1, WAPL, SRPK1, PSMB7, FNBP1, XPO1, CRTC1, ROCK2, DKC1, SPICE1, MAP7D3, AKAP13, NCBP3, SAP30BP, NOTCH2, TRIM33, RAD23A, PEAK1, MLLT1, SRRM2, STX4, ZNF281, LARP1, GAGE1, TCOF1, UNC13D, ATN1, NUP153, MTRR, TNIP1, EIF3B, DDX20, EEF2K, CWC15, KRT18, SLC4A1AP, MORC2, MRE11, HDAC2, RSL1D1, PRPF38A, EIF5, PURB, UBXN1, BAZ1A, PWP1, YAP1, INO80B, RAF1, LMO7, POU2F1, KDM5A, GTF2A1, UTP3, PTPN12, RUSC2, TBC1D23, SYDE1, PPP1R14B, HDGFL2, FOSL2, EAPP, HIRIP3, ERCC6, ESF1, NCAPG, ADD3, ERBIN, MITF, EP300, FKBP15, ZCRB1, FERMT2, SETD1A, LEMD3, RC3H1, DDX54, GATAD2A, PCBP1, NDRG3, FOXK2, GBF1, DNAJC2, HERC2, THOC1, GYS1, BCLAF1, PTGES3, PLEKHG3, ANAPC4, PHLDB2, CHEK1, TPD52L2, RIC8A, ICE1, SAFB, RIOK1, STRAP, MTMR4, SPEN, ABL2, ROCK1, RAD54L2, GCC2, PCBP2, PHAX, FARP2, MIA2, HIVEP1, NPM3, SNAPC4, CDC42EP3, CLASRP, SAAL1, NOP56, EFTUD2, BCAR1, MAPK7, YBX1, CCDC25, STAG1, RPRD1B, OSBP, ATG9A, SLC38A1, LIMA1, RNF113A, CBX3, DDX41, CTTNBP2NL, ATXN2, ZFP36L2, SMC4, DSP, DDX46, NSD2, NUP155, WDR62, RETREG3, YWHAQ, VPS13D, TPT1, SMARCA4, CCDC6, PRR12, ARHGAP21, ZBTB21, DUSP6, NCAPD3, BAZ1B, TBC1D22A, RGPD8, NUFIP2, PCYT1A, RANBP10, PGAM5, ARHGDIA, MAP3K20, CNOT12, DUSP7, MAF1, ACTB, NOC2L, IRF2BP2, TFG, RAPH1, VDAC2, RIOK2, ITPKB, PPP1R13L, NDC1, KIF13A, WAC, NAP1L1, TJP2, RAD9A, TFAP2C, AKAP10, PPP1R2B, FAM117B, ARHGEF18, ERCC5, WBP11, PGRMC2, SMARCAD1, PUM1, SYAP1, BCL9L, ANLN, TNS3, BUD13, BCL2L13, NCKAP5L, C1orf226, KIDINS220, ZNF687, FXR1, CCAR2, HMGA1, EDC4, MAP4, MIPOL1, ZFC3H1, WNK1, KMT2A, CTBP2, MFAP1, TP53BP1, HDAC1, WASHC2A, SKP2, CAVIN1, SUPT5H, HSP90AA1, KRT8, UTP14A, GTPBP4, BLTP3A, TRIM24, PHF10, WDR75, TLE3, CEP97, RNF169, AGFG1, RPAP3, RREB1, PCF11, BEGAIN, PPAN, DENND4C, PPP1R2, RRP1B, PLCD3, GIT1, FAM234B, GTPBP1, ZNF106, BRCA1, ARHGAP32, PARG, ZC3HC1, ZC3H18, NRDC, ZNF609, CDK12, APC, ACTG1, SPATS2L, SCAF1, PRKAR2A, CCNL1, G3BP2, OSBPL8, MRTFB, HUWE1, FNIP1, NPM1, ZC3H4, PKN2, METAP2, SUN2, EML4, RETREG2, TPD52
Column: 18_2023_5086_MOESM7_ESM.xlsx-Sheet2-Unnamed_22

Genes (162): NPM1, NUFIP2, NCAPD3, ROCK2, SMAP2, CBX3, HNRNPK, DIDO1, GIGYF2, HERC2, EP300, USP10, RSL1D1, PWP1, MEPCE, PRPF3, RAD21, RCC2, SLBP, NCAPG, DTD1, MORC2, PDAP1, KDM2A, ANKHD1, STRAP, EMD, LMO7, PRPF40A, ACBD5, GPAT3, PHLDB2, SCAF1, CTTNBP2NL, UBAP2, STAT1, MDC1, LARP7, TP53BP1, BRCA1, LEMD3, CNOT12, DKC1, PBRM1, PARG, SSX2IP, ZC3H13, ZNF106, PTGES3, EIF3K, SACS, CAPRIN1, METAP2, PCBP1, HNRNPF, SMARCA4, ZC3H7B, NUP155, SRRM2, AKAP13, GTF2I, NUP153, RC3H2, WDHD1, ATXN2, TRA2A, BAZ1B, FTSJ3, ZNF609, HNRNPUL1, JPT2, FERMT2, DSP, EP400, PRRC2C, XPC, EIF5, ACTG1, BOD1L1, SURF2, RRP1B, MRE11, MYL9, BCLAF1, HELZ, SRSF10, XRN2, ABCC1, SMC4, RBM17, ICE1, XPO1, MAP4, HNRNPU, PRPF31, SON, WBP11, ZC3HAV1, ZMYM4, RIF1, PUM1, G3BP2, EIF3B, ACACA, WIZ, PDS5B, ABCF1, CHAF1A, PRRC2A, FXR1, PSME3, ILF3, HUWE1, FXR2, PGAM5, HNRNPC, EIF3D, MKI67, PALLD, WAPL, DDX20, YWHAQ, RAI14, BAG3, DDX21, ACTB, DHX57, HMGA1, NOM1, UTP18, GAPVD1, DGCR8, KIF1B, POLR3E, AKAP8, HDAC2, PARN, LARP4B, NOLC1, GRWD1, UBAP2L, PURB, MCM4, TBC1D23, HSP90AA1, TAF15, HNRNPD, EDC4, LARP1, ATG9A, PPP1R10, NOP56, RC3H1, SPATS2L, PCBP2, WDR62, YBX1, MPRIP, TRA2B, VDAC2, STIM2, MFAP1
Column: 18_2023_5086_MOESM7_ESM.xlsx-Sheet3-Unnamed_1

Genes (149): STRAP, TRA2B, UBAP2L, RAI14, ACTB, LARP1, PARG, AKAP13, CHAF1A, HUWE1, DKC1, PWP1, MRE11, PSME3, SMC4, MAP4, ZNF106, ATG9A, SCAF1, RC3H2, EP400, SRSF10, HNRNPK, ACBD5, HSP90AA1, XPO1, CAPRIN1, HELZ, BAZ1B, DSP, PDAP1, PURB, USP10, ZC3H13, TP53BP1, WAPL, RSL1D1, NUP153, SSX2IP, AKAP8, KIF1B, NUFIP2, EMD, WBP11, HNRNPC, RAD21, FERMT2, PTGES3, CNOT12, ATXN2, ZC3H7B, GRWD1, ILF3, PRPF3, DDX21, DDX20, ZC3HAV1, MFAP1, LARP7, NPM1, RBM17, PCBP1, PUM1, DIDO1, ROCK2, NCAPG, WDHD1, RRP1B, UBAP2, XRN2, PBRM1, TBC1D23, ICE1, PGAM5, HNRNPF, SMARCA4, CBX3, VDAC2, XPC, WDR62, EDC4, NCAPD3, SACS, BOD1L1, GTF2I, PCBP2, GAPVD1, NOM1, ACTG1, EIF3D, ZNF609, FXR2, NOLC1, EIF5, ANKHD1, GPAT3, NUP155, KDM2A, SRRM2, SLBP, EP300, SPATS2L, LEMD3, YWHAQ, RIF1, YBX1, HNRNPD, BRCA1, PRRC2C, HMGA1, SON, SMAP2, PALLD, ZMYM4, MEPCE, STIM2, MKI67, LMO7, HNRNPU, MCM4, PDS5B, TRA2A, G3BP2, CTTNBP2NL, DHX57, GIGYF2, HERC2, NOP56, DGCR8, EIF3B, BCLAF1, LARP4B, DTD1, WIZ, FXR1, PHLDB2, UTP18, HDAC2, METAP2, FTSJ3, JPT2, MYL9, PRPF40A, STAT1, BAG3, HNRNPUL1, RC3H1, MPRIP, MORC2
Column: 18_2023_5086_MOESM7_ESM.xlsx-Sheet3-Unnamed_22

Paper: PMC10912283
